Paper: PMC10163267
Source: Rummagene, which extracts columns of genes from supplementary tables. Genes are given as human symbols even where the study used another organism, and not in the table's order.

Column: 41598_2023_Article_34233.nxml--Gene_name
Caption: Nineteen proteins were detected in all **2**  Proteins detected in every sampleRatioDSC1DSG1DSPJUPKRT1KRT2KRT5KRT6AKRT9KRT10KRT14KRT16KRT17KRT78CASP14CSTARPS27AAZGP1
Genes (18): KRT10, JUP, KRT5, KRT17, KRT78, KRT9, KRT14, CASP14, KRT16, DSG1, CSTA, AZGP1, DSC1, DSP, KRT2, KRT1, KRT6A, RPS27A
